Paper: PMC7468174
Gene lists read by software from the paper's tables and supplementary files (Rummagene). Names were converted to human gene symbols, whatever the organism studied; row order is not kept.

Column: ajas-19-0411.nxml--Associated_gene
Caption: populations, only 11 SNPs reached the significant or suggestive significant level in each population (**Table 4**)  The results of multi-trait meta-analysis within four populationsLIN7CLHFPL3MSX1EYA4VEGFAGFRA1C1QBSPIN1CTNND1GRIK3FOXQ1
Genes (11): C1QB, CTNND1, EYA4, FOXQ1, GFRA1, GRIK3, LHFPL3, LIN7C, MSX1, SPIN1, VEGFA
